Source: Rummagene, which extracts columns of genes from supplementary tables. Genes are given as human symbols even where the study used another organism, and not in the table's order.

Genes (41): ACTB BGN COL12A1 COL14A1 COL1A1 COL1A2 COL4A1 COL4A2 COL5A1 COL5A2 COL6A1 COL6A2 COL6A3 DPT ECM1 EFEMP1 EMILIN1 FBLN1 FBLN5 FBN1 FBN2 FMOD FN1 GAPDH HSPG2 LAMA2 LAMB1 LAMB2 LAMC1 LGALS1 LTBP1 LUM MFAP2 MUTYH NID1 POSTN TGFBI TGM2 THBS1 TNXB VCAN
Column: mmc1.docx-0-Protein_Abundance_in_Porcine_Skeletal_Muscle_Matrix_nmol_g_1
Caption: Supplemental Data

Genes (47): ACAN ACTB ANXA2 BGN COL12A1 COL14A1 COL18A1 COL1A1 COL1A2 COL4A1 COL4A2 COL5A1 COL5A2 COL6A1 COL6A2 COL6A3 DCN DES DPT EFEMP1 EMILIN1 FBLN1 FBLN5 FBN1 FBN2 FMOD FN1 GAPDH HSPG2 LAMA2 LAMB1 LAMB2 LAMC1 LGALS1 LOX LTBP1 LUM MFAP2 NID1 POSTN TGFBI TGM2 THBS1 TNC TUBB VCAN VIM
Column: mmc1.docx-1-Protein_Abundance_in_Human_Umbilical_Cord_Matrix_nmol_g_1
Caption: Supplemental Data

Genes (19): ALB ATP2A1 COL14A1 COL1A1 COL1A2 COL4A1 COL4A2 COL5A1 COL5A2 COL6A2 COL6A3 ELN FBN1 FN1 HSPG2 LAMC1 LUM MYBPC2 MYH4
Column: mmc1.docx-2-Gene
Caption: Supplemental Data

Genes (20): COL12A1 COL1A1 COL1A2 COL3A1 COL4A1 COL4A2 COL5A1 COL5A2 COL6A1 COL6A2 COL6A3 ELN EMILIN1 FBN1 FBN2 FLNA FN1 HSPG2 POSTN TGFBI
Column: mmc1.docx-3-GENE
Caption: Supplemental Data

Paper: PMC4834896
